Paper: PMC9808690
Gene lists read by software from the paper's tables and supplementary files (Rummagene). Names were converted to human gene symbols, whatever the organism studied; row order is not kept.

Column: aha-0145-0560-s01.xlsx-Sheet1-ABCB1
Caption: 20 metaphases (Fig. 2a). We evaluated initial BM with next-generation sequencing (a panel of **1**)  Supplementary data  Click here for additional data file
Genes (20): BCL6, BPGM, ATRX, BCOR, APC, ANKRD26, BLM, ASXL1, ARID2, ARID1A, B2M, ABL1, ARID1B, ATG2B, BCL10, ATM, BRAF, BCORL1, BCL2, BIRC3

Column: aha-0145-0560-s01.xlsx-Sheet1-BRCA1
Caption: 20 metaphases (Fig. 2a). We evaluated initial BM with next-generation sequencing (a panel of **1**)  Supplementary data  Click here for additional data file
Genes (20): CEBPA, CDKN2B, CD79A, BRCA2, CCND1, CHD8, BRIP1, CD79B, CD28, CDKN2A, BTK, CBLB, CARD11, CDKN1A, CBLC, CD58, BTG1, CBL, CALR, CCND3

Column: aha-0145-0560-s01.xlsx-Sheet1-CIITA
Caption: 20 metaphases (Fig. 2a). We evaluated initial BM with next-generation sequencing (a panel of **1**)  Supplementary data  Click here for additional data file
Genes (20): CUX1, DKC1, CSF3R, DNM2, EGFR, CTCF, ETV6, EGLN1, CXCR4, ELANE, EPOR, DIS3, DNMT3A, DDX41, CREBBP, CRLF2, CSF1R, EPHA7, EED, EP300

Column: aha-0145-0560-s01.xlsx-Sheet1-EZH2
Caption: 20 metaphases (Fig. 2a). We evaluated initial BM with next-generation sequencing (a panel of **1**)  Supplementary data  Click here for additional data file
Genes (20): GNA13, HAX1, FLT3, ID3, FBXO11, GFI1, GSKIP, HRAS, GNB1, GNAI2, IDH1, FAT1, GATA2, GNAS, TENT5C, FOXO1, GATA1, FAS, FBXW7, IDH2

Column: aha-0145-0560-s01.xlsx-Sheet1-IZKF1
Caption: 20 metaphases (Fig. 2a). We evaluated initial BM with next-generation sequencing (a panel of **1**)  Supplementary data  Click here for additional data file
Genes (20): IRF4, IRF8, IKZF3, KMT2A, KMT2C, KRT20, JAK1, KMT2D, LYN, KRAS, KIT, IL7R, ITPKB, LMO2, JAK2, JAK3, KMT2B, KDM6A, MAP2K1, IKZF2

Column: aha-0145-0560-s01.xlsx-Sheet1-MCL1
Caption: 20 metaphases (Fig. 2a). We evaluated initial BM with next-generation sequencing (a panel of **1**)  Supplementary data  Click here for additional data file
Genes (20): NPM1, MEF2B, NOTCH2, PHF6, NF1, NOTCH1, NT5C2, PDGFRA, MFHAS1, MYOM2, PAX5, MYD88, NRAS, PALB2, MYC, MTOR, PIGA, PIK3CA, MPL, PDGFRB

Column: aha-0145-0560-s01.xlsx-Sheet1-PIK3CD
Caption: 20 metaphases (Fig. 2a). We evaluated initial BM with next-generation sequencing (a panel of **1**)  Supplementary data  Click here for additional data file
Genes (20): PRDM1, SETBP1, RUNX1, SETDB1, PRPF8, RELN, RHOA, SH2B3, RAD21, PRKDC, PLCG2, SETD2, PTEN, SGK1, PRF1, PPM1D, SF3B1, SBDS, PIM1, PTPN11

Column: aha-0145-0560-s01.xlsx-Sheet1-SMC1A
Caption: 20 metaphases (Fig. 2a). We evaluated initial BM with next-generation sequencing (a panel of **1**)  Supplementary data  Click here for additional data file
Genes (19): TPMT, STAG2, TNFRSF14, SRP72, SUZ12, SOCS1, STAT6, SYK, TP53, TET2, SMC3, TCF3, TAL1, STAT5B, STAT3, TERT, TRAF3, TNFAIP3, SRSF2

Column: aha-0145-0560-s01.xlsx-Sheet1-U2AF1
Caption: 20 metaphases (Fig. 2a). We evaluated initial BM with next-generation sequencing (a panel of **1**)  Supplementary data  Click here for additional data file
Genes (6): VHL, ZAP70, ZRSR2, NSD2, WT1, XPO1
